Source: Rummagene, which extracts columns of genes from supplementary tables. Genes are given as human symbols even where the study used another organism, and not in the table's order.

Genes (20): CGAS FDPS GINM1 GLOD4 GPR153 HBS1L HOXC4 IRS4 JUP MDP1 NTS PAQR5 PHB1 RS1 S100A14 SMS TAF7L TPM3 TUT4 UBE2G1
Column: Table2.XLSX-birth-Top_20_expressed_genes_in_the_rumen_tissues_at_birth_period
Caption: Click here for additional data file

Genes (20): EDA2R EFNB1 ILF2 JRKL LCTL MT-ATP6 MT-CO1 MT-CO2 MT-CO3 MT-CYB MT-ND6 NEO1 OPHN1 PCYT1B PJA1 RPLP1 S100A12 S100A5 SPAG1 USP11
Column: Table2.XLSX-youth-Top_20_expressed_genes_in_the_rumen_tissues_at_youth_period
Caption: Click here for additional data file

Genes (18): ATP6AP2 DDX3X DES KRTAP11-1 MID1IP1 MT-ATP6 MT-ATP8 MT-CO1 MT-CO2 MT-CO3 MT-CYB MT-ND3 NOX5 NPR1 PIP4K2C RPLP1 S100A12 SLC39A1
Column: Table2.XLSX-adult-Top_20_expressed_genes_in_the_rumen_tissues_at_adult_period
Caption: Click here for additional data file

Genes (42): A1BG ACADVL ACOT8 ADH1C ALOX5AP APOC4 CARTPT CLEC4F COPS9 CRADD DCPS DPYS FGA HSPA1A ITGAD KNG1 MRPL33 MRPS23 MT-ATP8 MYG1 NAA20 NAALADL1 NDUFS3 NUDT4 OARD1 OLA1 ORM1 PDCD5 PON1 RAC3 SERPINA1 SERPINC1 SERPIND1 SPIB SPIC TAF13 TIMM10 TMEM220 TNFRSF13C TPRG1 TTR VBP1
Column: Table7.XLSX-grey-gene_name
Caption: Click here for additional data file

Genes (109): ACY1 AKR7A2 AQP5 ARL11 ATOX1 ATP5IF1 AZGP1 BATF BCL2L14 BDH1 BEST2 BLVRB C1D C1QTNF12 CALML5 CBR3 CCDC51 CD300E CDC34 CHI3L2 CIART CRYL1 DDIT3 DFFA DHRS12 DHRS7 DNASE1L3 DNASE2 DUOXA2 DUSP2 EFCAB11 ENDOG ETHE1 FAIM2 FAM89A FBP1 FRG1 FTH1 GARIN1A GARIN5A GCHFR GMDS GPR39 GSTK1 GSTM3 HES2 HMGCL HMOX2 HSD17B8 HYAL3 IDO1 IL1R2 IMPA2 KCNIP3 KGD4 LRRC51 LTC4S LYRM7 MAL MCRIP2 MFGE8 MISP MORF4L1 MPST MRPL12 MRPL37 MRPS22 NAXE NDUFAF3 NMRAL1 NQO1 NUDCD2 PCNP PET100 PIGH PIP PLEK PPCDC PPM1N PYCARD RAB37 REXO2 RIMKLA RIOX1 RNASEH2A S100A4 SAMD15 SDCBP2 SDHC SEM1 SIRT3 SLC4A5 SPAG4 STX10 THEM6 TK1 TMEM134 TMEM91 TNP2 TSPO TTLL10 TWF2 TXNRD1 UBE2QL1 URAD VLDLR ZBTB48 ZCCHC9 ZNF596
Column: Table7.XLSX-darkred-gene_name
Caption: Click here for additional data file

Genes (122): ACACB ADARB1 AIF1 ARPC2 ASB8 ATP6V1A BCKDHB BCL2A1 BEND5 BEX3 BRMS1 C1QTNF2 CACFD1 CALB2 CASP8 CCDC190 CCDC8 CCT3 CDC42EP2 CDK14 CFAP300 CIMIP2B COMT COQ10A DDAH2 DMWD DTNBP1 ENKUR EPSTI1 FASTKD5 FBXW4 FERMT2 FHOD3 GABARAP GAS6 GEM GIMAP4 GNAZ GPSM1 GRAMD2A HDAC1 HDGFL2 HINT3 HPRT1 HSPD1 IFT27 INKA2 IRAG1 ISLR ITGBL1 KANK2 KANK4 LIPH LMF1 LRRC61 LSM4 LYPLA1 MAL2 MARVELD1 MCU MEIS2 MICAL3 MICU2 MRPL32 MRPL44 MRPS28 MSANTD1 MSMO1 NDN NDUFAF2 NIPAL2 NSDHL NUDT12 OSR1 PDE1B PDE9A PGM5 PIK3CB PLCB4 PLPP2 PNPT1 POLR3G PPA1 PPDPF PPP1CB PSMD14 PTPN6 PXMP2 RCAN2 RFC4 RGS2 RGS3 RHBDL2 RUSC2 SHROOM1 SLC4A3 SMARCD3 SPARCL1 SRD5A1 STIMATE STX11 SVIL TIMP2 TMCC2 TMEM101 TMEM109 TMEM126A TMEM186 TMEM198 TMEM243 TMEM50B TSPAN12 TSPYL2 TUSC1 TWF1 TWIST1 UBAC2 USF1 VPS37D WDR74 WTIP ZSWIM9
Column: Table7.XLSX-royalblue-gene_name
Caption: Click here for additional data file

Genes (143): AAK1 ABLIM1 ADAM15 ADAR AFDN ALKBH2 AMER1 AMHR2 ANKRD26 APBB2 AR ARFGEF3 ARHGAP32 ASXL2 B3GNT6 B4GALT5 BNIP3L BRWD3 CCDC166 CCDC88C CELSR2 CEP152 CEP350 CHD7 CMPK2 COMMD9 CTDSPL CYP2U1 DAD1 DALRD3 DENND4A DIP2A DMRTA1 DOP1B DPY30 DTX3L EGR3 ELF4 EPAS1 ESYT3 ETS1 EXPH5 FANCA FAT2 FHDC1 FMN1 GPATCH11 GPCPD1 IGSF6 INO80D KCNT1 KIF21B KLHL17 KMT2E LAMTOR5 LARP4B LIMS1 LLPH LMTK2 LNPEP LONRF3 LRIG2 MAML3 MDM4 MICOS13 MIEF1 MRPL27 MRPS33 MRTFB MSI2 MYCBP2 MYO10 MYO9A N4BP1 NAA38 NBEAL1 NCOA3 NDUFS5 NEBL NHS NR1D2 NUFIP2 PAQR3 PCNX1 PFKFB2 PHC3 PIGN PIN4 PIP4P1 PLA2R1 PMM2 PPP1R16A PPT2 PROX1 PRUNE1 PTPN13 PTPRJ RAPH1 RDH13 RFT1 RPL27 RPS2 RREB1 SASH1 SH3BP4 SLC16A4 SLC25A46 SLC9A3 SLF2 SLIRP SNAI2 SOX6 SPAG8 SRPK2 SRRM2 STK4 STOX2 SYNJ1 SYNJ2 TAB3 TANC1 TAOK1 TASOR2 TDRD7 TEN1 TET2 TET3 TMA7 TMEM223 TNRC6B TRIL TRIM66 TTBK2 UBN2 USF3 USP24 USP3 UVSSA VANGL1 WDR7 ZCCHC14 ZFC3H1 ZMAT3
Column: Table7.XLSX-lightyellow-gene_name
Caption: Click here for additional data file

Genes (285): AAAS ABCB8 ACAA1 ADAM8 ADCK2 ADPRS AKNA AKT1S1 ALDH16A1 AMDHD2 ANKRD9 AP1M2 APEX2 ARF6 ARHGEF18 ARL6IP4 ARRDC1 ASCC2 ASMTL ASPSCR1 ATG4D B4GALNT3 B4GALT2 BCKDK BCL2L13 BGLAP BICDL2 BIN3 BLOC1S3 BSCL2 BTBD6 C2CD2L CAMSAP3 CAPN2 CAPZB CARS2 CC2D1A CC2D1B CCDC22 CCDC6 CCDC85C CCND2 CDK5RAP3 CDT1 CFL1 CHAF1A CHMP1A CHMP4C CIITA CLUH CNNM4 COASY CORO1B COX10 CPTP CSK CSNK2B CUX1 CYB561A3 CYBB DENND1C DEPDC5 DGKZ DHRS1 DMAC2 DNAJA3 DNAJC11 DNAJC19 DPAGT1 E2F1 EAF1 EEIG1 EFHD2 EFNA3 EFNA4 EHD4 EIPR1 EMP2 FADS6 FARS2 FASTK FASTKD4 FDXR FGD3 FLT4 FRAT1 FRMD8 FSCN1 FZD5 GAA GCLC GET4 GFUS GMIP GPI GUCD1 HKDC1 HMCES HMGA1 HOXC6 HSPA6 IFNLR1 IFRD2 IL10RA IL1RN IL22RA1 ILRUN IMP4 IRF6 IRF7 ISCA1 ISYNA1 JARID2 JUP KBTBD4 KCNK6 KDM2B KPTN LAD1 LAMTOR4 LETM1 LGALS3BP LIMK2 LONP1 LPAR2 LPCAT3 LRP10 LRRC8E LRSAM1 LYN LYPD3 MALSU1 MAN2B1 MAP2K2 MARCHF9 MARS2 MATK MCM5 MECR MEMO1 MFHAS1 MOSPD3 MPV17L2 MRPL4 MRPS18A MRPS2 MRPS27 MRPS5 MTG2 MTX1 MVD MYO19 NADK NAIP NAPA NCKIPSD NELFB NFU1 NHERF1 NOP53 NPAS1 NPRL3 NTHL1 OGDH OSBPL5 OSGIN1 OVOL2 PCBP1 PCSK7 PDE1C PDLIM1 PDLIM2 PEX14 PGAM5 PGAP2 PGLYRP3 PGLYRP4 PKLR PKMYT1 PKP1 PKP3 PLAU PLCG2 PLD3 PLEK2 PLEKHG6 PLIN3 PLPBP PMEPA1 PML PMPCA POLA2 POLDIP2 POLE PPM1H PPP2R5D PRKCD PRKX PRMT6 PRPF31 PRR5 PSAP PSD4 RAB40C RAC1 RAP1GAP RBCK1 RCC1L RGS19 RHOT2 RNF122 RNF26 RNH1 RNPEP RPS17 RPUSD4 SCAMP4 SCO1 SCO2 SDF4 SELENOO SEPTIN5 SFXN1 SH3BGRL3 SH3BP2 SH3D19 SHISA5 SHKBP1 SIGIRR SIRPB1 SIRT2 SLC25A1 SLC25A39 SLC2A6 SLC66A2 SLC6A9 SMAP2 SMG5 SNAPC2 SPATA2L SPOUT1 SRXN1 STAP2 STK25 STUB1 STXBP2 TAF6L TAGLN2 TBC1D2 TCF25 TENT5C TEX261 TGFB1 TICAM1 TMEM125 TMEM129 TMUB1 TMX2 TNK1 TNS4 TOM1L2 TOMM40 TRABD TRAF4 TRAF7 TRAP1 TRAPPC12 TREX1 TRIM25 TRPV3 TRPV4 TYSND1 UBALD2 UBAP1 UBE2J2 URM1 VDR VPS51 WDFY2 WDR24 WIPI2 WSB2 ZBTB7B ZDHHC3 ZNF385A
Column: Table7.XLSX-greenyellow-gene_name
Caption: Click here for additional data file

Genes (304): ACYP2 ADAM23 ADAMTS8 AGTR1 AIG1 ALK ANKRD6 APBA2 ARG1 ASPHD1 ATL1 ATP1A3 B3GALNT1 B4GALNT1 BMI1 BMPR1A BRINP2 BRMS1L CACNA2D1 CAPN6 CAPRIN2 CC2D2A CCDC146 CCKAR CCN6 CD24 CDH12 CDH19 CDH8 CDIPT CFAP36 CFH CHL1 CIAO2B CLGN CMTM5 CMYA5 CNTN4 COX17 CPA5 CPA6 CPED1 CRABP1 CRB3 CRISPLD1 CRMP1 CRYM CSKMT CTHRC1 CTNNAL1 DACT1 DCN DDIT4L DGKI DIPK1B DMRT2 DNAAF19 DNAJC18 DPP10 DPT DRC8 DTYMK DYNLL1 EDNRB EEF1A2 EFNB3 EGLN3 EIF6 ELAVL2 ELOVL2 EMP3 ENY2 ESRRA ETV1 FAM114A1 FAM13A FAM167B FBXL2 FCMR FGF1 FGF13 FGFBP1 FHAD1 FHL1 FIBP FKBP7 FLRT3 FOSB FOXD3 FRMD3 FRMD5 FSTL1 FSTL5 GAL3ST1 GAP43 GARIN4 GFRA1 GFRA3 GLRX2 GLT8D1 GNE GNG3 GPR137C GPR143 GPR22 GPX8 GTF2A1L GULP1 HBB HDGFL3 HECTD2 HNMT HOXB2 HOXB5 HOXB6 HS3ST6 HTR1B HTR2A ID2 IFT52 IGIP INKA1 IRAK1BP1 KCNE4 KCNG1 KCNIP4 KDELR3 KIAA0408 KIAA1755 LGI1 LGI4 LHFPL2 LHFPL5 LIX1 LMO1 LRRC17 LRRC4C LRRN3 LURAP1L LUZP2 MAB21L2 MAGED2 MAP2K6 MAPK10 MEST MFAP5 MGP MIGA1 MLLT11 MME MMP16 MRPL34 MRPS15 MRPS24 MTARC1 NAV3 NDUFB2 NEFL NEFM NEK10 NETO1 NGFR NKAIN1 NKAIN2 NLGN1 NME7 NOVA1 NRCAM NREP NRG4 NRSN1 NTNG1 NXT1 OGN OLFML3 P4HTM PAGR1 PCDH10 PCDH18 PCDH8 PCDH9 PCK2 PDE1A PDF PHACTR3 PHB1 PHB2 PHOX2A PHOX2B PITX2 PLP1 PLPPR1 PMVK PNOC PPP1R9A PPP2R2B PRDM6 PRELID1 PRKACB PRKAR1B PRPH PTBP2 PTGER3 PTN RAB2B RAB30 RAB9B RASGEF1C RASL12 RBM24 RBM43 RESP18 RHOJ RIMBP2 RLBP1 RPS4X RSBN1L RSPO2 RTN1 RUNDC3B RXFP1 RYR2 S100A3 S100A8 SCD5 SCG2 SCG3 SCN2B SCN7A SCN9A SDHAF2 SEC23A SECTM1 SELENOM SEMA5B SERINC4 SETMAR SGCE SLC10A4 SLC30A4 SLC35F1 SLC36A4 SLC51B SLC5A7 SLC7A10 SLITRK3 SLITRK6 SMAD9 SMARCE1 SMIM10L1 SMS SNCA SNCG SOX10 SPON2 SPP1 ST6GAL2 ST6GALNAC5 STMN2 STMN3 STXBP6 SUPT3H SURF1 SV2B SVBP SYP TACR2 TAF10 TAFA4 TAGLN3 TAX1BP3 TBC1D19 TBC1D21 TCTN2 TENT5A TLN2 TM4SF4 TMC5 TMEM17 TMEM237 TMEM40 TMEM59L TMOD4 TNFRSF11B TNNT3 TPGS2 TPST1 TSTD1 TTC3 TUBA1A TUBA4A TXN UBE2S UCHL3 VIP WNT9A YPEL1 ZFP2 ZMYND11 ZNF32 ZNF428 ZNF568 ZNF660 ZNF771
Column: Table7.XLSX-magenta-gene_name
Caption: Click here for additional data file

Genes (325): AACS ABCA1 ABCA12 ABCC8 ABCG1 ABHD2 ACAD8 ADAM9 AIF1L AK3 AKTIP ALDH3A1 ANKRD11 ANKRD37 ANXA9 AQP11 ARFRP1 ASCL1 ASNS ASPRV1 ATP13A4 ATP2A2 ATP7B AVEN B4GALNT4 B4GALT3 B4GALT4 BARX2 BASP1 BTD BTG2 CARMIL1 CCNJ CD274 CD55 CDH22 CDH26 CDK5 CDKN2D CEACAM19 CELSR1 CERS3 CFAP97 CFTR CGN CHKA CHP1 CHST4 CITED4 CKAP4 CLCN4 CLDN1 CLDN17 CLDN8 COBL COBLL1 COMMD4 CPM CRABP2 CRCT1 CRNN CRYBG2 CRYBG3 CSTA CWC22 CXCL2 CXCL3 CXCR2 DAAM1 DACT2 DBI DCAF1 DCBLD2 DDIT4 DDOST DDT DDX20 DHRS9 DHX36 DHX9 DLK2 DMKN DNAAF11 DUSP14 DUSP5 EAF2 ECH1 ELOVL4 ELOVL7 EMP1 ENDOD1 ENOSF1 ENTPD7 EPHA4 EPHB2 ERLIN1 ERN1 EYA2 F3 FAM169A FAM184A FAM3D FAM43A FLRT2 FUT4 GCNT3 GJB4 GJB6 GLMN GLT1D1 GNL2 GNL3 GPA33 GPD2 GRHL3 H6PD HACD3 HDAC4 HEPACAM2 HIPK2 HIVEP2 HK2 HOPX HS3ST1 IGF2BP1 IGF2BP2 IGF2BP3 IKZF2 IL1RAP IRAK2 IRAK3 ITGA2 ITGB6 KCNK1 KDM4A KIF16B KLK9 KNOP1 KREMEN2 KRT7 KRT80 KRTAP3-3 KRTDAP LGI2 LPGAT1 LPIN2 LRP8 LRRC73 LRRC8B LRRC8D LSG1 LTBR LY6D LYPD2 MACROH2A2 MAN1A2 MARCKSL1 MAX MBOAT1 MDN1 METTL1 MGAT3 MMP7 MORC3 MPC1 MTHFD1L MUC20 MX2 MXD1 NAA40 NCAM2 NCCRP1 NCR3LG1 NDUFA10 NDUFS7 NFE2L3 NPC2 NPM3 NRIP1 NSMAF NT5C2 NUCB2 NUP153 NUP98 OSBPL3 P2RX5 P2RY2 PAQR8 PCBD2 PCSK2 PDIK1L PDPN PDZD8 PEX11A PEX5L PFKFB3 PGLYRP1 PHTF1 PHYHIP PIK3AP1 PINLYP PLA2G4E PLAGL2 PLAT PLEKHH1 PLK3 PLSCR2 PLSCR3 PNMA2 POP5 PPL PPP3CA PROSER2 PRSS22 PTGES PTGS2 PTPRE PUS7 PYM1 QTRT2 RAB13 RAB15 RAB3D RASA2 RASEF RDH11 RELT RESF1 RGS13 RGS7 RHBDD1 RHBDL3 RHOV RND1 RND3 RNF128 RNF183 RNF41 RPS6KA3 RRP1B S100A11 S100A16 S100A7 SAMHD1 SAMM50 SBSN SCEL SCIN SCNN1A SCNN1B SDHB SESN2 SF3B3 SLC16A12 SLC16A6 SLC1A1 SLC22A23 SLC23A2 SLC25A34 SLC30A5 SLC39A2 SLC43A2 SLC45A4 SLC46A2 SLC52A3 SLC5A6 SLC5A9 SLC7A1 SLC9A4 SMTNL2 SPIDR SPINK7 STC2 STEAP4 STK38 SUCO SUPT16H SYT12 SYT9 TAF4B TAOK3 TC2N TENM4 TFAP2C TFCP2L1 TFRC THUMPD1 TJP2 TLCD3A TLR2 TMED5 TMEM229B TMPRSS11D TMPRSS11E TMPRSS4 TNFAIP3 TP53BP2 TPD52L1 TSR1 TUBB2A TUFT1 UPK1B UPK3BL1 USH1G USO1 USP31 UTP20 VAPA VSNL1 VTCN1 WDR55 WFDC2 WLS WNK3 WNT7A WTAP XPO5 ZBED2 ZBTB2 ZBTB21 ZFYVE19 ZMYND19 ZNF112 ZNF296 ZNF697
Column: Table7.XLSX-black-gene_name
Caption: Click here for additional data file

Genes (375): ABCC3 ABCD4 ABHD1 ABHD6 ACER2 ACOXL ACP2 ADAMTSL5 AFG3L2 AGL AKAP1 ANKRD53 ANKRD61 ANXA7 AP3B2 APH1B ARHGAP18 ARHGAP33 ARHGDIG ARHGEF16 ASIC1 ATL3 ATP13A2 ATP2A1 BARD1 BCL11B BLTP3A BLTP3B BNC1 BPHL BRCA1 BRCA2 BRI3BP C1QBP CABLES1 CADPS CALB1 CAMKK1 CAPN11 CAPS2 CARNS1 CBLC CCDC159 CCDC24 CCHCR1 CCNB3 CDC45 CDK6 CDS1 CECR2 CEP43 CEP85 CES5A CHD1L CHN2 CHTF18 CIMAP1A CIPC CIT CLN3 CLN8 CLPX CLSPN CLUL1 CMTM4 COQ6 COQ8B CORO2A COX15 CPEB2 CPOX CPT2 CRACDL CSPG4 CXADR DAO DAP3 DARS2 DBF4B DENND2D DENND6B DGKA DMXL2 DNAI4 DOCK11 DOCK8 DQX1 DSC2 DSC3 DUSP6 E2F7 EBI3 EDF1 EIF2AK2 EIF2D ELMO3 EME2 EML4 EML6 ENTPD4 EPB41L5 EXOC3L4 EXOC4 EZH2 FAABTP FAM117B FAM135A FAM149A FAM185A FAM53C FBF1 FBXL19 FBXL6 FBXO24 FBXO33 FGD4 FH FLAD1 FMC1 FMNL2 FOXRED1 GATB GATM GBA3 GDI2 GDPD2 GLS2 GOT2 GPRIN3 GRB7 HDAC10 HDAC6 HEATR4 HECA HEPACAM HHLA2 HROB HSPA9 HYCC2 IFIH1 IFT80 IGSF9B IKBKE IL10RB IL17A IL36R IMMT INAVA INSIG1 INVS IQGAP2 IRF2BPL ITGA2B ITGA6 ITGB4 ITPRIPL2 JPH1 KASH5 KDM1B KIF23 KLF12 LAMB3 LARP1B LARS2 LBP LLGL1 LRRC45 LTBP2 MAFG MAIP1 MANSC4 MAP2K1 MAP3K15 MAP3K2 MCCC2 MCTP2 METAP1 METTL15 MICAL2 MIER1 MIIP MINDY1 MIP MMP15 MNMIP1 MOCS1 MOK MPP7 MRPS9 MST1R MTA3 MYBL1 MYBL2 MYCBPAP MYO5A NAGPA NCOA4 NEIL2 NELFCD NME8 NMRK1 NPHP1 NUDT13 NUMB OPA1 OXA1L PABIR2 PAOX PAPLN PAQR5 PARD6G PARN PARP10 PARP12 PARP14 PARP3 PARS2 PASK PAX9 PBX4 PCDH7 PDE6A PDHA1 PDHX PDSS2 PDZD2 PEX1 PEX16 PEX6 PFDN4 PITPNM2 PLA2G4A PLB1 PLK1 POF1B PPARG PPARGC1B PPIP5K1 PRG3 PRICKLE3 PRKAB2 PRKCI PRLR PSRC1 PSTPIP2 PTCD2 RAD54L RALA RALGAPB RB1 RBFA RBM47 RBP2 RC3H1 RCOR1 REM2 RERE RIGI RIPK3 RMI2 RNF44 RNLS ROBO1 ROBO2 ROMO1 RTEL1 RUSF1 SAMD9 SBNO1 SCRIB SDK2 SDR42E1 SERF2 SERPINB13 SFXN5 SGK1 SGPP2 SH3RF1 SHMT2 SHPK SIRT7 SLBP SLC22A15 SLC23A3 SLC25A41 SLC26A2 SLC31A1 SLC31A2 SLC35D1 SLC37A1 SLC37A3 SLC38A12 SLC39A4 SLC45A2 SLC50A1 SLC67A2 SLC9A8 SLX4 SLX4IP SORT1 SP110 SPATA6 SPMIP6 SPPL3 SPTAN1 SQOR SSH1 STARD4 STARD5 STK10 STK17B STX17 SULT1A1 SULT1C4 SUMF2 SYCP2 TBCA TBL1XR1 TEC TENT4B TGDS TIMELESS TJP3 TLR5 TMC6 TMC7 TMEM102 TMEM106A TMEM219 TMEM25 TMEM39B TMEM63B TMEM80 TMEM94 TMOD3 TMPRSS13 TNIK TOMM7 TP63 TPP1 TRERF1 TRIM21 TRPM1 TRPM4 TRUB2 TTC21A TTC22 TTC39B TTC7A TTC9C UBC UPK3B UQCC1 USP38 VMP1 VWA8 WNT10A WNT5A XYLB YARS2 ZAR1L ZBTB32 ZBTB40 ZC3H12C ZC3HAV1 ZCCHC2 ZCWPW1 ZDHHC1 ZDHHC24 ZMYND8 ZNF185 ZNF217 ZNF311 ZNF572 ZNF704
Column: Table7.XLSX-green-gene_name
Caption: Click here for additional data file

Genes (394): AADACL3 ABCB6 ABHD14B ABHD17C ACADS ACER1 ACO1 ACRBP ACSF2 ACSF3 ACSL6 ACSS2 AGAP2 AHCYL1 ALAS1 ALDH4A1 ALPL ANKRD13A APEH ARL16 ARSA ASCL2 ASF1B ASPM ASS1 ATG7 ATP5F1B AVIL B3GALT9 B3GNT3 BAK1 BAMBI BCAS1 BCKDHA BHLHE23 BUB1 C2 C8G CA11 CA12 CACNA2D2 CASS4 CBR4 CCDC157 CCDC78 CCDC88B CCL5 CCR10 CD101 CD3D CDA CDC20 CDC25B CDCA3 CDCA5 CDK18 CELF6 CENPE CENPF CENPT CES3 CFAP57 CHCHD10 CHRNE CKM CKMT1A CLDND2 CLYBL COA5 COMTD1 COPS6 COQ4 COX5A CPNE7 CRAT CSF1 CWC15 CX3CR1 CXCR6 CYB5R5 CYP1B1 CYP24A1 CYP8B1 CZIB D2HGDH DCLRE1B DEAF1 DECR2 DHRS11 DIAPH3 DLAT DLGAP1 DLST DNAJC30 DNAJC4 DNASE1L2 DOCK4 DPP7 DTX2 DUOX2 E2F2 E2F8 EBP ECM1 EDA2R EDEM2 EIF4B EML2 ENTPD2 EPB41L3 EPB41L4B EPOR ESPL1 ETFBKMT ETV4 ETV5 EVI5L EXO1 FA2H FAH FAM161B FAM3B FAM81A FANCD2 FBXL8 FBXW9 FCGR2B FITM2 FOXM1 FPGS FRAT2 FRMPD1 FUT6 GABRA5 GDPD3 GGN GJB2 GLP1R GLTPD2 GNB5 GNLY GPR15 GPR174 GPR55 GPT GPX3 GRIP2 GSC2 GSS GTSE1 HASPIN HAUS4 HCN2 HDHD5 HECTD3 HIGD2A HJURP HOXC13 HPSE HTRA2 IBA57 IL17REL IL26 IMPDH1 INCENP IQGAP3 ITK IVD KCNC4 KCNK5 KCTD14 KCTD21 KIF18B KIF20A KIF22 KIF2C KIFC1 KLHL6 KLRK1 KRT16 KRT6A KRT6B KRT75 KRT82 KRT84 KRTCAP2 LACTB LIPG LONP2 LRRC20 LRRC24 LRRC26 LSM7 LYRM2 MAPK13 MAPK8IP1 MAST1 MASTL MDH2 MKI67 MLKL MLYCD MMAB MMP19 MMP9 MOGAT1 MPI MRNIP MRPL10 MRPL2 MRPS18B MRPS31 MSLN MTHFD1 MVK MYB NCAPH NDUFA9 NDUFV3 NEDD9 NFS1 NGEF NIPSNAP1 NKX2-3 NLRC3 NLRC5 NLRP1 NLRX1 NRARP NRM NYAP2 ORC1 OSCAR OTUB2 PAMR1 PAPSS2 PAQR4 PAQR6 PAWR PAX8 PCYOX1L PCYT1B PCYT2 PGAP6 PGGHG PGM1 PHF21B PHLDA3 PI3 PIANP PIF1 PIK3R6 PIM2 PLA2G2A PLA2G4D PLA2G4F PLCB2 PLCH1 PLPPR2 PNLIPRP3 PODNL1 POLE4 POLM POLQ POLR3K POU2F2 POU2F3 PPARD PPM1A PPM1J PRAM1 PRDX6 PROM2 PROSER3 PRR11 PRSS12 PRSS53 PSCA PSMA5 PTGER2 PTGES2 PTGR3 RAB4B RALGAPA2 RAMP3 RASGRP1 RCAN3 RECQL4 REEP6 RGS14 RNF152 RNF157 RPS6KL1 RSRC1 RTN2 S1PR5 SACK1C SAMD12 SAPCD2 SARS2 SATB2 SCN1B SCNN1D SDHA SEMA4G SERPINF2 SEZ6 SGO2 SH2D2A SHMT1 SIRPB2 SIRT6 SLAMF9 SLC12A7 SLC17A7 SLC1A4 SLC25A11 SLC25A19 SLC25A3 SLC25A42 SLC67A1 SLC68A1 SLC6A8 SLC9A2 SLX1A SLX9 SNAPIN SORD SOWAHD SOX21 SPAG5 SPATA20 SPECC1 SPHK2 SPIRE2 SPTBN4 SPTSSB ST6GALNAC2 SUOX SYNGR2 SYT10 SYT3 TACC3 TARS2 TBX6 TCF19 TESPA1 TGM5 THAP4 THNSL2 TICRR TIMM44 TKFC TLCD2 TMEM184A TMEM187 TMEM235 TMEM52 TMEM79 TMEM95 TMEM97 TNFRSF8 TNFSF9 TNNI1 TOM1 TOM1L1 TOMM22 TOMM40L TOMM5 TPX2 TRAIP TRIM14 TROAP TRPM6 TSFM TSKS TTF2 TTPA TUBB3 TUFM UACA UAP1L1 UHRF1 UQCRC1 USP35 VILL VSIG8 WDR54 WNT6 XCL1 ZMAT5 ZNF444 ZNF575 ZNF683
Column: Table7.XLSX-yellow-gene_name
Caption: Click here for additional data file

Genes (412): A4GALT AAMDC ABHD17A ACBD4 ACP4 ACTB ACTN1 ADAMTS13 ADGRE5 ADPRHL1 AGBL5 AIP ALDH2 ALKBH4 ALKBH6 ALPK3 ANAPC10 ANAPC15 AP1S1 AP3S2 ARAF ARFIP2 ARPC4 ASB2 ATG101 ATP6V1F AZI2 B3GALT4 B9D2 BAD BANF1 BAX BCAS4 BCL7C BLOC1S1 BOK BORCS6 BRME1 C1QL1 CACNG7 CALCOCO1 CALM3 CALML4 CAMK1 CAND2 CAPZA2 CASQ1 CATSPERQ CAVIN3 CBX7 CCDC106 CCDC107 CCDC124 CCDC92 CCN5 CCNQ CD2BP2 CDH16 CDK10 CDKN2C CDPF1 CELA2A CELA3B CHCHD6 CHMP4A CHMP6 CIBAR1 CKB CLBA1 CLDN18 CLPP CNN1 CNP COX4I1 CPSF4 CR2 CRYGN CSRP1 CTF1 CTRC CTSA CUEDC1 CUEDC2 CYB5R3 CYFIP2 CYS1 DBP DCTN3 DDRGK1 DES DHPS DHRS7B DHRS7C DMPK DNAAF6 DNAJB5 DNAJB6 DNAJC7 DNPEP DNPH1 DOHH DOK3 DPM2 DRAM2 DRAP1 DRC10 DUSP26 DUSP3 DYNC1I1 DYNLRB2 DYRK3 ECHDC2 EEF1G EEFSEC EFHB EIF3D ELOB ELOF1 EMC10 EMC9 ENTPD6 ENTREP3 EXOSC4 FAAP20 FADS2 FAM180B FAM181B FANCE FBXW5 FDX2 FKBP2 FLNA FLOT1 FLOT2 FNDC10 FNDC4 FNDC5 FUZ FXYD1 GADD45GIP1 GAL3ST3 GAPDH GCDH GET3 GGT7 GHDC GKN1 GMCL1 GNAI1 GNS GPAA1 GPKOW GPS1 GPX4 GRHPR GSDMD GSKIP GTF2H4 GUK1 HAND1 HCCS HCFC1R1 HDAC5 HDHD3 HENMT1 HINT2 HRAS HS3ST2 HSF4 HSPB1 HSPB2 HSPB6 HSPB7 HSPB8 HYI IDH3G IL11RA IMMP2L ING1 INO80B INPP5A KBTBD12 KCNH2 KCNK3 KCTD15 KDM8 KEAP1 KHDRBS3 KHK KLHL38 LDHD LGALS1 LIN7B LMOD1 LOXL4 LRRC72 LRRN4CL LYNX1 LZTS3 MACROD1 MAF1 MAFK MARCHF2 MCAT ME3 MEA1 MED21 METRN METTL22 MFAP4 MGMT MIEN1 MIF4GD MISP3 MLF2 MNS1 MOB2 MORN2 MORN4 MPND MRPL40 MRPL41 MRPL49 MRPL9 MRPS25 MRPS26 MSRB1 MT-ND3 MUL1 MUSTN1 MXRA8 MYH7B MYL6 MYL9 MYLK2 MYOZ3 MZT2B NAIF1 NAP1L5 NAT14 NCS1 NEU1 NFKBIL1 NHLRC1 NIT1 NKX2-2 NME4 NOL3 NR1D1 NTPCR NUDT18 NUDT22 NUPR2 OGFOD2 OMG ORAI3 OSM OXLD1 PCED1B PDAP1 PDE6C PDXP PEBP4 PELI3 PEPD PFDN2 PFDN6 PFKM PGA5 PGC PGP PIK3IP1 PIN1 PINK1 PIP4K2A PITPNA PKIG PLEKHO1 PNCK PNPLA8 POLD2 POLR2F POLR2J POMC POMGNT1 PPP1R12C PPP1R14A PPP1R35 PRDX2 PROCA1 PRRT1 PRRT4 PRXL2A PSENEN PSMB6 PTGDS PTGS1 PTMS PTPA PTPMT1 PTS PUS7L PYGB PYGM PYROXD2 RABL6 RAPSN RBPMS RBPMS2 RFNG RHPN1 RNASEH2C RND2 RNF5 RNPEPL1 RPP21 RPUSD3 SAC3D1 SACK1D SAP30L SAT2 SCX SDF2L1 SDHAF1 SDR39U1 SELENOK SHBG SHF SIRT5 SLC24A2 SLC25A23 SLC38A5 SLC6A17 SMIM1 SMPX SMTN SMYD1 SNPH SNTA1 SNX17 SORBS2 SPATA24 SQSTM1 SSNA1 ST8SIA5 STBD1 STK16 STN1 STYXL1 SUMO1 SYNM SYS1 TAGLN TCTA TEF TENT5B THTPA THYN1 TIMM17B TLE5 TMEM120B TMEM143 TMEM145 TMEM147 TMEM205 TMEM240 TNFSF12 TPGS1 TPM2 TPRG1L TRIM47 TRIM55 TRMU TRPT1 TSEN34 TSPAN1 TSR3 U2AF1L4 UBE2B UBE2G2 UBE2M UBL4A UBL5 UBL7 UBXN1 UBXN11 UBXN6 UQCC2 UROC1 UROD USF2 VAMP8 VASP VKORC1 VPS28 VSIG1 VSTM2L VSX1 WASHC1 WBP1 WFDC3 WNK2 XRRA1 YBEY YES1 YIF1A ZNF358 ZNF511 ZNF688 ZNRD2 ZWILCH ZYX
Column: Table7.XLSX-brown-gene_name
Caption: Click here for additional data file

Genes (405): ABCA7 ABHD12 ABHD8 ABI3 ABO ACP5 ADA2 ADAMDEC1 ADH6 AEBP1 AHCY ALDH5A1 ALOX5 AP2S1 APBB1IP ARHGAP15 ARHGAP30 ARHGAP45 ARHGAP9 ARHGDIB ARPC1B ARRB2 ASIC3 B2M BANK1 BIN2 BTK C1QA C1QB C1QC C3 C3AR1 CA4 CA9 CALR3 CARD9 CARMIL2 CCDC80 CCL22 CCN3 CCR2 CCR5 CCR6 CCR7 CD163 CD164L2 CD1D CD2 CD207 CD226 CD244 CD247 CD27 CD28 CD300H CD37 CD38 CD3E CD48 CD5 CD53 CD68 CD7 CD72 CD74 CD79A CD79B CD83 CD84 CD86 CD8A CD8B CDCA4 CFD CFP CLEC10A CLEC12A CLEC4A CLEC4E CLEC4G CLEC7A COL8A2 CORO1A COTL1 CRTAM CSF1R CSF2RB CTLA4 CTSS CXCL11 CXCR4 CYB5R1 CYTH4 CYTIP DAB2IP DHDH DHX58 DNTT DOCK2 DOK2 DPEP2 DPF3 DPP4 ELMOD1 ESM1 EVI2A EVI2B EXOC3L2 F2RL3 FADD FAM167A FAM78A FCER1A FCER1G FCER2 FCGR1A FCGR3A FCHSD1 FCN1 FCRL5 FERMT3 FETUB FGD2 FLT3 FMNL1 FOLR2 FXYD2 FYB1 GAL3ST2 GALK1 GAS2L1 GBP2 GCH1 GCSAM GDA GFI1 GIMAP5 GLB1 GMFG GPBAR1 GPNMB GPR132 GPR171 GPR183 GPR25 GPR35 GPR4 GPR65 GPRC5C GPRIN2 GPSM3 GRAP2 GRN GRPEL1 GUSB GZMA H4C2 HACD4 HCK HHATL HIGD1A HMCN2 HOMER2 HSH2D HSPA2 ICOS IFI27 IFI30 IFI44 IFI6 IGLON5 IKZF1 IKZF3 IL12RB1 IL16 IL18RAP IL22RA2 IL2RA IL2RB IL2RG IL36A IL36G IL7R INPP4B INPP5D IPCEF1 IRF8 IRF9 ISG15 ITGAL ITGAM ITGB2 JAML JCHAIN KCNA3 KCNAB2 KCNC3 KCNN4 KCTD17 KIF14 KIR2DL5A KLHL40 KRT36 LAG3 LAMP3 LAPTM5 LAT LAT2 LCP1 LCP2 LEF1 LGALS9 LGMN LIMD2 LIPN LPCAT1 LPXN LRRC25 LTB LY75 LY86 LY9 LYPD5 LYZ MAP4K1 MARCHF1 MAST3 MCMDC2 MESP2 MFSD12 MICAL1 MIF MILR1 MMP25 MMP28 MPEG1 MRC1 MRPL43 MRPL46 MS4A7 MSH5 MT3 MYBPC2 MYH3 MYO1F MYO1G MZB1 NAPSA NCF1 NCF2 NCF4 NCKAP1L NEURL1 NFAM1 NFKBIE NKG7 NOS2 NOX5 NPB NRN1 OASL OR2I1 OXSM P2RX3 P2RY11 PARP9 PARVG PATL2 PCTP PIK3CD PIK3R5 PILRA PIMREG PLA2G5 PLD4 PLTP PLVAP PLXNC1 POC1A POU2AF1 POU4F1 PREX1 PRF1 PRKCQ PROCR PRRG2 PRSS16 PRSS23 PRSS33 PRSS37 PSMB8 PSMB9 PSTPIP1 PTCRA PTPN7 PTPRC PVRIG RAC2 RADX RARRES1 RASAL3 RASGRP4 RASSF2 RFFL RGS10 RHEX RHOH RINL RIPPLY3 RPS27L RPS6KA1 RTN4RL2 RUNX3 SAMSN1 SASH3 SCAMP5 SCIMP SELPLG SEPTIN1 SH2D1A SHFL SIGLEC1 SIT1 SLA SLA2 SLAMF1 SLAMF7 SLC15A3 SLC16A3 SLC26A3 SLC26A6 SLC37A2 SLC43A3 SLC66A1 SLC8B1 SLFN11 SNCB SNN SNX20 SPI1 SPN SPOCK2 SRGN SSC4D ST6GALNAC6 SUSD3 TAGAP TAP1 TARP TASL TBC1D10C TBX21 TBXA2R TCAF2 TCF7 TESC TFEC TFR2 THBS4 TIFA TIFAB TIGIT TIMD4 TIPE1 TIPE2 TLR7 TLR8 TLR9 TM4SF18 TM4SF5 TMC8 TMEM156 TMEM176A TMEM190 TMIGD2 TNFRSF1B TNFRSF9 TNFSF14 TNFSF8 TRAF3IP3 TRAPPC6A TREM2 TRIM40 TRPV2 TSPAN11 TTC38 TUBB4A TYROBP UBA7 UBASH3A UBD UNC93B1 UPP1 USP18 USP2 VAV1 VSIG4 WAS WDFY4 XAF1 YIF1B ZAP70 ZBP1 ZMIZ2 ZNF365
Column: Table7.XLSX-blue-gene_name
Caption: Click here for additional data file

Genes (488): AADAT AATF ABCD3 ABHD18 ABRACL ACAA2 ACADSB ACAT1 ACOT2 ACOT4 ADGRV1 ADH4 ADH5 ADK ADTRP AGPS AGR2 AHCYL2 AIFM1 AK2 AKR1A1 ALDH1A1 ALG14 ALG6 AMACR ANKRD29 ANLN ANXA8L1 AP3S1 APLN APOBEC3H APOO APOOL ARHGAP24 ARHGEF39 ARSD ART4 AS3MT ATP1B3 ATP4B ATP5F1A ATP5F1C ATP5F1E ATP5MC3 ATP5MJ ATP5PB ATP5PO ATPAF1 ATXN3 AURKA AURKB BCO2 BHLHE41 BIRC5 BPNT1 BRI3 BRIP1 BUB1B C1QTNF7 CA1 CADM4 CASP3 CCDC102B CCDC34 CCNA2 CCNB1 CCNB2 CD1A CD1E CD3G CD63 CD69 CD9 CDC25C CDC6 CDCA2 CDCA8 CDHR4 CDK1 CDKN3 CENPA CENPH CENPK CENPM CENPN CENPO CENPQ CENPS CENPU CENPW CEP55 CES4A CFDP1 CGA CHMP2B CHMP5 CHMP7 CHRNA9 CIAO2A CISD1 CKAP2 CKAP2L CKS1B CKS2 CLCA2 CLCN2 CLDN19 CLEC6A CMBL CMPK1 COPS8 COQ2 COQ3 COQ5 COX20 CREB3L3 CROT CRYGS CSF3 CWH43 CXCL14 CYCS CYP26A1 CYP4F2 DAPL1 DBF4 DECR1 DEPDC1 DEPDC1B DGAT2L6 DLD DLGAP5 DNAJC28 DNLZ DRC9 DUT DYNLL2 DYNLRB1 DYNLT5 ECHDC1 ECT2 EID1 ELOVL3 ELP5 ENSA ENTPD5 ERCC6L ERO1A ESCO2 ESD ETFA ETFDH EYA1 FABP5 FAHD1 FAM111B FAM151B FAM162A FCHO1 FDX1 FER1L6 FMO5 FUCA1 GABRP GABRR3 GALK2 GALM GBP4 GBP5 GEN1 GFM2 GGH GHITM GINS2 GINS4 GJA1 GLIPR1 GLYCTK GPR160 GRK7 GSPT2 GSR GSTO1 GSTT1 GTPBP10 H2AC12 H2AC14 H2BC11 H2BC14 H3C7 HADH HAUS1 HAX1 HDDC3 HIBADH HIBCH HIKESHI HIRIP3 HMGB3 HMGCS2 HMGN5 HMMR HOXC9 HPD HSD17B13 HSD17B2 HSDL2 HSPE1 HTATIP2 HYPK IARS2 IDH1 IDH3B IDI1 IFT25 IGBP1 IL12RB2 IL7 INAFM1 ISY1 ITIH2 KCNG3 KCNK9 KIF11 KIF15 KIF18A KIF20B KIF4A KIR2DS1 KLF1 KLRG1 KMO KNL1 KNSTRN KPNA2 KRT19 KRT35 KRTCAP3 KYNU LACTB2 LARP6 LDHA LGALS4 LIAS LIPA LIPT1 LRPPRC LYPLAL1 LYSMD1 LYZL1 MACIR MAD2L1 MAGIX MAOA MAPK6 MCEE MCOLN2 MDH1 ME1 ME2 MEIOB MELK MGST1 MIMS2 MIPOL1 MIS18A MIS18BP1 MIX23 MMAA MMACHC MMADHC MMP12 MMP13 MMUT MND1 MOXD1 MPG MPHOSPH9 MRM2 MRPL1 MRPL18 MRPL19 MRPL22 MRPL3 MRPL35 MRPL39 MRPL42 MRPS11 MRPS30 MRPS35 MSH2 MT-CO1 MT2A MTCH2 MTFR2 MTRES1 MTRF1 MXD3 NAT1 NCAPG NCAPG2 NDC80 NDFIP1 NDUFAB1 NDUFB1 NDUFB5 NDUFB6 NDUFC1 NDUFC2 NDUFS1 NDUFV2 NEIL3 NEK2 NENF NHERF4 NINJ2 NIPSNAP2 NLRC4 NRBP1 NT5C3A NT5DC1 NT5E NUBPL NUDC NUDT1 NUDT16 NUDT19 NUF2 NUSAP1 NXN NXPE2 OIP5 OMA1 OTOL1 P2RY10 PAFAH2 PARPBP PBK PCCA PCCB PCLAF PDHB PDK3 PDSS1 PECR PHPT1 PIGF PIR PKIA PLEKHA1 PLEKHB1 PLEKHF2 PLGRKT PLIN2 PLK4 PMPCB POLR1D PPA2 PPIL3 PRDX3 PRELID2 PRELID3B PRKAG2 PRXL2B PSMC3 PTGR1 PTGR2 PTOV1 PTTG1 R3HCC1 RAB29 RACGAP1 RAD18 RAD51AP1 RAD51B RAD51D RBKS RDM1 RGS1 RHNO1 RIDA RMDN1 RMND1 RNF170 RNF187 RNF212B RPA3 RPL36 RPLP2 RRM2 RTN4IP1 RTP3 RUMY1 RWDD3 S100A5 S100Z SAMD10 SAR1B SCAND1 SCPEP1 SDHAF3 SDHD SDR16C5 SELENBP1 SERHL2 SERPINB10 SERPINB7 SFRP1 SFT2D1 SFTA2 SGK3 SGO1 SHCBP1 SIDT1 SIRT4 SKA1 SKA3 SLAMF6 SLC14A1 SLC16A1 SLC25A21 SLC2A11 SLC35A3 SLC4A9 SLC6A12 SLC6A4 SMC2 SMC4 SMIM20 SNU13 SPC24 SPC25 SPDL1 STAP1 STIL SUCLG1 SUCLG2 SUCNR1 SUGCT SULT1B1 SULT1E1 SYCE2 SYF2 SYNGR1 TBC1D7 TEFM TEX12 TFPI TFPT THAP7 THEMIS TLCD4 TMCO1 TMEM126B TMEM128 TMEM144 TMEM253 TMEM69 TMEM70 TMEM72 TMEM82 TMT1A TOP2A TPMT TPRKB TRAT1 TRIR TSLIG1 TST TSTD3P TTC12 TTK TUBD1 TXNDC17 UBE2C UGDH UGP2 UGT1A6 UGT2A1 UGT2B10 UQCRC2 UQCRFS1 VDAC1 VDAC2 VRK1 ZNF266 ZNF622 ZNF853
Column: Table7.XLSX-lightgreen-gene_name
Caption: Click here for additional data file

Paper: PMC8928727 (part 1 of 2)
